Gene lists read by software from the paper's tables and supplementary files (Rummagene). Names were converted to human gene symbols, whatever the organism studied; row order is not kept.

Genes (36): ARMC9, AURKAIP1, CCDC138, CCDC14, CCDC47, CCDC61, CCDC66, CCDC77, CDK5RAP2, CEP104, CEP131, CEP135, CEP152, CEP162, CEP170, CEP55, CEP57, CEP72, CEP78, CNTROB, CSPP1, FAM193A, HAUS2, HAUS3, IFT172, KIAA0753, MIB1, MTCL1, OFD1, PCM1, PCNT, SLAIN2, SSX2IP, TOGARAM1, TTLL5, WDR90
Column: pbio.3003313.s009.xlsx-Fig_S4D-Unnamed_1

Genes (16): ACTA1, AGRN, CAPZA2, CFL1, CTNND1, DSP, EZR, FLNC, FN1, ITGAV, MSN, MYOF, PFN1, TJP2, TWF1, VIM
Column: pbio.3003313.s009.xlsx-Fig_S4E-Unnamed_1

Genes (5): NSF, USO1, VAC14, VAPA, VPS35
Column: pbio.3003313.s009.xlsx-Fig_S4G-Unnamed_1

Paper: PMC12324684
